Paper: PMC9892724
Source: Rummagene, which extracts columns of genes from supplementary tables. Genes are given as human symbols even where the study used another organism, and not in the table's order.

Column: Table_1.XLSX-Table_1-Unnamed_12
Caption: the distance between the mCpH and the annotated gene (TSS distance is provided in **Supplementary Table 1**)  Click here for additional data file
Genes (1568): NCK2, VPS8, HOXD10, MLLT6, ADGRF3, SPRY2, MIMS1, WDR27, GNMT, RETREG1, SORCS1, GRWD1, KCNK1, RRN3, HGFAC, NHERF2, NBN, ARL5C, CCDC28A, ABHD17C, CHRND, TONSL, TRIM45, RPL10A, DTNB, CNTRL, TMEM25, LHX9, METTL25B, VDAC1, SSX2IP, LITAF, BCL2L11, CXCL12, CACNA2D2, PLCH2, SORT1, RNASEH2C, FAM222A, MEFV, LHFPL3, ZNHIT6, RSPO3, PIK3CD, GM2A, USP33, TRIM5, PBOV1, KCTD5, ZFP64, WNT6, MMP17, PLPP7, PRUNE2, NKAIN1, ACTN1, PKD1L1, F11R, MIS18A, SBK2, TLX1, ADAM19, DHRS3, C14orf180, WTIP, ST3GAL1, USP28, NUP210, MSI1, SGCB, CFAP92, PPTC7, DIP2C, GATA2, DNM1, LYPD1, EGLN2, GAS1, LSR, CBFA2T2, L3MBTL1, ELF2, UFL1, GABRD, CDCP1, TLX3, ZKSCAN1, SBSPON, EZH1, TIMM44, ARSJ, RAB18, SLC35F3, PTPN2, DYRK3, NRBP2, MSRB3, TIMM17B, SLC24A4, EPB41L3, ST6GAL1, HES3, RDX, EEF1E1, PIF1, VPS53, BAIAP2, ARMC5, SAMD1, IL13, METTL6, RASA3, CERS2, RUNX1T1, MEOX2, SYT10, PFKFB2, PGLYRP1, CDKN2A, RPS6KA2, PTK2, SLITRK4, FRAT1, HMX3, GAMT, NPTXR, G6PD, EHBP1L1, SLITRK1, TBC1D8, FLII, CHEK1, PCBD2, CIRBP, TCF3, SLC25A48, FEZF2, SLC71A1, ZBTB35, CLDN3, SUDS3, CFL1, ZNF540, LHX6, MGARP, CAPN5, PPP4R1, KCNC3, SLC4A7, ACTR3B, BAHCC1, NUBP1, ELF4, SH2B3, ONECUT1, WDSUB1, MTNR1A, CDX2, CMC1, IGF2BP2, COPB2, GRP, PRKAR1B, TUNAR, PALM, SMPD1, ZSWIM6, HOXB2, ST3GAL2, PTF1A, MAPT, CEP104, TGIF2-RAB5IF, CMTM8, NUCB2, CATSPERD, MAGOHB, CSGALNACT1, PRSS12, UPF2, SUMF1, GLUL, GOSR1, KCNH8, SKAP1, C17orf58, HOXB1, DUSP6, SDF4, SLFN13, MSC, TVP23A, ZFYVE26, IL1A, KDM8, KAT5, CRLF1, UNC5A, TEX19, BCL2, SCX, NCAPH, CENPC, STXBP1, ZNF70, ZNF84, RAB37, SH2B2, UNC45A, GALNT9, PRCP, ZBTB5, ZNF385B, C2orf92, GPR135, AUH, COPS5, CTHRC1, AMIGO2, IP6K2, NFIA, ARHGAP27, DIDO1, PLA2G15, APBB2, SGMS2, PTP4A3, EIF4G2, CTSV, NFE2L2, MRPL43, PPARGC1B, GATAD2A, SLIT1, PRKD2, MGAT5B, GNAI2, TNC, VASP, PCM1, ARAP2, ADAMTS2, ERN2, AP2S1, SV2B, SMO, CARM1, ZBBX, KCNA3, ACAP3, RWDD1, R3HCC1L, PTPRS, GP1BB, TRPM4, ITGAD, INSYN1, ESPN, SRC, TOLLIP, VPS52, NGEF, TEF, PGPEP1, SOX21, NUDT5, TOX2, FLRT1, PDRG1, TTC19, APOOL, FOXK1, PAXIP1, TMEM131, DUSP10, SLC45A4, DNAH17, PAPLN, PNPLA5, ADAMTS17, SLC35F1, SDHAF1, PCDHGC3, HPSE2, DUSP2, DPYSL2, C14orf132, KIF22, PRDM6, AK4, GALNT2, CHLSN, CACNA2D3, FIGNL2, POP7, HOPX, P2RX1, NOP14, MIER3, MAMLD1, MFSD2A, AGPAT3, ADGRB1, KLHL13, SLC35D1, P2RX6, CHST13, SLC18B1, GPR160, ASXL3, MZT1, CLOCK, SIX1, PLEKHH2, ACER2, HMG20B, MPHOSPH9, SLC37A3, ZNF485, ELAVL2, C3orf38, TMEM163, SMIM24, MMEL1, GLP2R, CDC123, SYAP1, OSBPL10, PANX2, TGFB1I1, ISLR2, ZNF155, CDON, RSPRY1, ENO1, EIF4E3, TEDC1, LTK, SPR, SDK1, HOXD4, ASTN1, FBXO10, CDK5RAP2, CNOT12, FHL3, BMF, TMEM17, TSHZ3, U2AF2, OGA, DCDC1, TMEM50A, SLC5A5, PSMD12, MED12L, CYTH3, HEXB, NT5C1A, SLC25A25, KIF1C, LRRC3B, SGCZ, POM121C, YJU2B, EXOSC3, PREB, ANKRD52, RASSF5, CCDC85C, WDR83, ZFPM2, LEMD3, FURIN, C1orf198, AMN, C19orf53, MTCL2, SHH, RABEPK, GDPD1, SRP54, ATP2A2, COL4A2, IGF1R, CACNG8, ZIC3, BCDIN3D, CUX2, PSG3, SLC23A2, PRR5, IDUA, MIDN, VWA7, UBE3C, MAX, FTSJ1, UTP15, LPCAT4, RC3H2, TEKTL1, CHRNB1, TANK, ALDOA, MPZL2, ZNF212, GRIN1, UQCRH, PRCD, NXPH1, ENTPD8, TMEM39B, CYB5R3, RAB23, PSMB4, RHOF, HTRA2, ANAPC7, PPCDC, TMEM229B, VPS37A, GALNT4, ATMIN, IL7R, ZNF43, PRDM8, RELT, GRIN3A, GLYR1, ECRG4, INPP5J, KRTAP5-6, NDUFAF7, NKTR, CHRNB4, JPH4, BMP7, FERMT1, CTTNBP2, SCHIP1, LSM14B, MBNL3, GABBR2, ATP6AP2, REEP6, IER5, FGF4, UFD1, RIC1, PTPN11, CABLES1, PNPLA6, ITPKB, PRDM14, RUSC2, STX5, FBXL19, CHST7, SLC22A23, SP8, DOK1, OVOL1, FAM149A, PDE4A, PLXND1, TMEM200B, TBX2, AP1S2, HOXB7, DPY19L2, SH3BP5, RPS21, ID3, NWD2, DISP2, KCNQ2, FAM114A2, GALNT10, BCL2L1, ZDHHC8, RNF141, TMEM50B, NBEAL1, GJA8, ARHGEF10L, GRIN2A, GLI4, MRPS18A, TLE4, PAX7, KCNA2, RASGEF1C, GRIN3B, RPS6KA1, HIPK1, NSD1, KHDRBS3, PRKCH, RAB11FIP4, ATP6V0A2, TSHZ2, SLC75A1, FAM111B, SIM1, TEAD3, MEGF6, MINDY2, SLC47A1, MTHFD1, ST6GALNAC6, CYBC1, OSBPL3, PAX9, NMT2, PEPD, PYGO2, CTNNB1, SUGCT, USP9X, NEFM, MCC, KIAA1217, MCTP2, NEURL1, MATK, LHX5, ZNF639, TMEM185A, DIPK1B, CDH2, DMTN, YBEY, MMP9, TGFBR3, ZNF581, FOXB1, ALKAL2, PELP1, CCDC71, POC1A, ANXA2, ARMC1, ZFYVE28, CDO1, SPAG16, PPARA, ZNRD2, MORN3, TMC6, PAPPA, PTK6, CDK1, GNB2, USP1, RUBCNL, KAZN, N4BP3, C6orf141, AGAP3, SLC5A7, C2CD4B, DTD1, GNG13, AEBP2, ATXN2L, NR4A2, PRSS16, SPOUT1, MT1HL1, CBFB, GRHL1, XPO7, TAC1, KCNH2, CFAP20, CCNL1, HDDC2, ACOT9, FREM3, SUN1, DNAJA2, SIPA1L1, COL9A1, TUBB6, SOX3, BCAS4, PREP, CAVIN1, SMARCA4, CLDN11, CTDSPL2, HLF, POGK, UBE2V2, WNT11, PCDH15, ANO6, ZNF704, HES7, CHMP3, CCDC86, LGR6, EN1, ACBD6, E2F4, VARS1, CD38, BTF3, LGALSL, PLPPR5, PTBP1, TMEM235, SCD5, SKAP2, BTBD3, ZNF101, CACNA2D1, SCAMP5, FBN1, OPRK1, MAPK1IP1L, MRPL38, WDR26, CCDC88C, WDR89, CCDC85B, SRXN1, RTN4RL1, FAM107B, MTG2, SLC2A10, PPP2R2D, FAM110A, PRICKLE1, SLC22A8, NTMT1, MAN2A2, RAB26, GRIK4, KLF10, NHLH2, DHX9, SLC25A37, AP1AR, USP47, FA2H, ZBTB16, SLC22A17, TOR4A, SFXN5, PNCK, KCNQ5, GMDS, TRMT112, SSBP2, GPC1, AHI1, TRIM27, ITGB2, RNF217, RIMS3, FAM156B, SLC29A4, CACNA2D4, H4C2, CYSTM1, PRRT2, MRPL45, MAPK8IP1, CCDC71L, CCDC32, C1GALT1C1, HOMEZ, SCARB1, SLCO6A1, PPP3CC, SLC9D1, TMEM51, FGFR4, NCOR2, HAS3, MYO1C, RBBP6, UNC93B1, TACC2, DNAJC3, LZTS1, PPP1R9B, MROH6, BTF3L4, CAMSAP1, AP3M2, PYCR3, ZNF574, FUT1, TRRAP, MARS2, MATN3, POLL, CRMP1, CRYAB, PHLPP1, GBA1, FDX1, ZNF598, JSRP1, NPHS2, ASH1L, CALN1, CUL2, PHF23, HUNK, PI4K2A, OSGIN2, ELMO1, TRPC4, SRCIN1, ANKRD45, SACM1L, VSX2, MARK4, PITPNM2, KIF13B, GPR153, TXLNG, LHFPL2, LCN15, SOWAHB, NLRP5, IKBKB, BRSK2, CAPN7, GRIK1, WFIKKN1, NEUROD2, COG6, LRIG3, SRSF8, PPP1R35, GAS7, ZDHHC1, PLPPR2, ADAM10, ANO5, SCRT1, RALGDS, F7, GOLPH3, PLD5, EHBP1, ERF, GLI2, DISP3, SNAP91, LYN, RAP1GAP, SAYSD1, IFT22, RPL8, TBC1D24, NACC1, KL, DIXDC1, UNC5C, UCP2, CCDC180, ST8SIA4, RAD52, PIM3, ZNF568, NUMB, TMEM179B, PIP5K1C, PAQR8, ANKRD16, PPP1R7, KCTD9, CDH4, DZIP1, WNK1, MB, CSNK1D, MAP3K5, GRID2, LPL, PIK3R1, INTS13, APC2, BTBD19, MIDEAS, NAPA, USP25, GALR3, OXA1L, CDK17, SHISA8, GPHN, PLEKHA5, RGS14, COX11, TMEM240, TNNT1, PTS, TNRC6B, NFRKB, PTPN13, NKX6-2, SEC14L5, ZRANB2, RABGEF1, PILRA, NEIL2, PIK3CA, NHS, NT5DC2, DLX4, THADA, UBTD1, AKAP7, HMX2, FAM171A2, ANXA11, LRAT, EGFR, URM1, ACOT7, NCALD, ASGR1, WNT3, SGPP2, HKDC1, H3-3A, RAET1L, LATS2, AGO1, DOT1L, SIDT1, TBX5, LIN9, FZD8, MX2, GPAT4, NCAM1, SLC12A5, GAPVD1, ZBTB7C, CFAP77, PFKP, FBN3, C1QL2, TRPC4AP, RARA, FBRSL1, NODAL, PPP1R3G, CYB561, SMIM13, ZC3HAV1L, FOXD4L1, CLCN5, HTR6, LDB3, IL23R, RNF213, P4HA2, SEPTIN14, SLC1A6, PRKCA, MAP4K5, HERC1, EPC2, TLE3, CTBP1, KLHL36, EPHA5, SETD3, CPEB2, CADM2, TRIM23, CORO1C, SLC29A3, ARF1, CNNM3, PALS1, SLC25A20, PLAA, FDXR, TTC28, CDH11, ARRDC2, ATXN2, TAOK3, FGFRL1, WDR82, DPF1, STX1B, SNX6, PIGQ, ORAI3, PLK4, ESR1, WIPI2, ZNF837, FAM114A1, VRTN, PGR, CRTAC1, SMARCD3, POLR1D, ATP8A2, MAGOH, HACD4, A1BG, SYNGAP1, GALNT17, GREB1, LRRC15, FAM151B, DGKZ, REPIN1, BPNT2, CNP, POU6F1, MYDGF, FZD5, TSPYL5, BBS4, KRTDAP, MICALL2, WDR1, OCA2, GRM4, ADGRL1, DTNA, CSTF2, HAX1, WEE1, ARX, PLEC, ATG9A, GTF3A, BAIAP2L1, ZNF276, AGFG2, UNCX, PABPC4, TBC1D1, H4C5, WSCD1, NUP160, ZKSCAN8, IZUMO4, FNBP1L, YWHAG, PCDH19, CRACR2B, RFFL, SIAH1, FAXC, STX2, AKAP14, INSIG1, ABTB3, UQCRC2, SESN2, FLT4, TPCN1, ABHD16A, RPL21, GET4, OLFML1, IRX2, ZNF536, STK3, NKAIN4, HS6ST2, ZNF724, GALNT13, TP53INP1, GBX2, UTS2, ATXN1L, NSF, TRIM47, PRCC, ZNF560, PARM1, MAP3K2, ZBED6, GRHPR, CBR1, PID1, SHISAL2B, CYP2E1, SPRYD7, CNPY1, PSD3, CNTNAP2, SMARCAL1, EBF2, DUOXA1, MTHFD2, ZNF83, C10orf88, NEBL, ZNF469, PLXNA1, ARHGEF10, TMEM179, ONECUT3, NT5M, RBFOX1, INF2, TMEM201, SLC15A4, RNPEP, NR2F2, KCNQ1, STAU2, MCOLN3, ADRA2B, PRSS38, PAXX, C1orf56, AK8, CDCA5, TSC1, GADD45B, LMX1A, EPB41L4A, CPLX3, AXIN1, SKOR1, LBHD2, PTCHD3, BEGAIN, CEP68, SOX17, ACSF3, ZMYND8, TMEM183A, SOAT2, ROR1, HGH1, GRK5, GALNT18, CARMIL1, ZNF423, CXXC5, UEVLD, HSPB1, RUFY2, FNDC10, TMEM178B, SLITRK3, AAGAB, GRIP1, ADAM8, ZNF135, IPO5, EVA1C, GPR4, TMEM200A, ZNRF1, CACNA1D, FBXO41, VWCE, UBE2S, RFX4, AMOTL2, GCLC, PCNX3, GGH, AP5B1, PPA2, PDGFA, IGSF9B, HNRNPH1, ZNF266, EMSY, SLC2A4RG, UNC119, PTHLH, CDNF, ARL4A, CYP19A1, H2BC12, PABPC1, SKOR2, SHANK2, HOXD3, FOXL1, SLC44A2, EPHB3, ARID3A, ARHGEF19, RBM19, NTNG2, SHISA3, PLA2G12A, ATF4, NDUFV3, MAT2A, ZNF691, BAK1, BNIP3, IL15, MAP3K21, STOX2, HIRA, CIB2, CFAP20DC, TMEFF1, AP3M1, SOX2, TMEM132A, CACNA1H, TTC34, ZNF362, PITPNM3, EML3, NXPH4, TPST2, RILP, GCC1, PM20D2, OLFM1, NDC1, SUMO3, CORO2B, MRPL17, GPR161, ZNF569, PARS2, DPH2, FRMD1, KIFAP3, SOX14, ZMIZ2, TSC22D2, CDC16, SHF, ATP6V0C, TMEM176B, ARL9, TMEM245, VPS37C, CABP2, TFAP2C, ALAD, SEMA4B, PLEKHM1, AK1, CRHBP, GPSM1, CWC27, CELF4, SERINC5, FHL2, NFE2L1, ODC1, UBE2A, NAAA, STARD3NL, STKLD1, SLC27A2, PAFAH1B2, TPRN, PTH1R, SCGB3A1, NUP188, SLC4A2, VAT1, SH3PXD2A, CCDC12, SPEG, RNF130, PKP3, SETD7, C21orf91, RNF208, FBRS, UBQLN2, C14orf39, ZDHHC13, KLF3, SREBF2, SPINT2, TESC, ATP13A1, PAX6, MICU1, GNPNAT1, PHF21B, ZNF592, CAST, PLXNB2, ZNF85, EFNA5, DVL1, RPL24, ROBO3, SOWAHD, RAB40C, DPF3, PICALM, GATAD2B, SFMBT2, CUL4A, KMT2A, KANK2, STMND1, WNT2B, LGALS3, CLVS1, SUPT20H, GHSR, MEST, CLIP1, SEMA3D, MSANTD3, KLF16, ALG1, CIROZ, CNOT6L, NPB, JADE1, LRP8, SYBU, NKX2-5, PDE12, PLEKHG5, COPZ2, SLC1A1, KLC2, ZNF692, TMEM62, TMCO1, SH2D3C, TRIM15, EBF3, KCNA5, ABR, SLC25A10, ULK2, ANKRD27, ZFYVE16, PHF11, RASD1, CFAP119, ATOH7, PARVA, SSC4D, EML5, ZNF821, AIRE, PLEKHG3, THSD7B, LRRK1, QNG1, NCOA6, FBLN2, TRIM41, NPC1, GTPBP10, ERCC6, KANK3, TRIB1, ZNF782, UNC5B, E2F7, OPA1, TRIP12, PXK, BCL11A, XYLB, TFAM, GALR1, FTCDNL1, ATP8B1, RHOC, CDC42EP1, LRRC41, PIP4K2C, PRPS1L1, RPE, RIMKLB, CRY2, TMEM171, EPCAM, C21orf58, MESD, RIPOR1, RERE, THTPA, ZFC3H1, DUOXA2, TIGAR, AP2A1, SCRIB, SLC9A2, HSPH1, ISM1, SHISA9, BCOR, UQCR11, ERMARD, HIRIP3, NKX2-2, CLN5, ACTN4, SAMD14, SLC25A21, ISL1, PELI1, INHBB, BRD3, MZT2B, PKMYT1, NOL3, KHSRP, RNLS, WNK4, MAML3, CTNS, NAA30, ATL3, CEBPB, PSIP1, DYRK2, PPP2R2B, PPP1CA, GPR101, MICALL1, PNPLA2, MKNK1, RAI1, TPTE, PPIC, PKIB, PRRC2B, PEX39, WAS, EDDM3B, VNN1, HOXA4, ZNF726, AKR1A1, YEATS2, MLX, SMTN, NPAS3, CLPTM1L, TMUB1, TRAM2, MED12, GAREM2, CYBRD1, ZBTB46, ASPSCR1, NPC2, KCNB1, KLF4, DCBLD1, ADAD1, MEGF8, LBH, RAPGEF2, FCAMR, POLR2D, FGF18, EBF4, PIK3R2, ZNF610, CREBBP, SLC39A1, UCHL1, SLC49A3, IGSF10, EMP2, RNF44, ELFN1, DHX30, MAD2L2, ARHGAP4, TTC9B, BASP1, HIVEP3, ALOX15, VSTM2L, ATP2A1, ITIH1, GPR137B, RALGPS1, PIEZO1, MYO1D, WLS, TRAPPC10, MXD3, EVI5, ILF3, COA1, GRM8, LPIN2, ZNF583, GABBR1, CNTN1, ABL1, LSM4, HBP1, PCDH7, STMN3, ISG15, ERBB4, DCXR, LCLAT1, CAMK2B, ASPG, PPP6R1, DOCK10, GSAP, MYO1H, CCND3, MB21D2, ENO3, FOXA1, YTHDF1, CNNM2, SYNCRIP, GARRE1, HSPA8, RBFOX3, RHOU, COMMD9, VSTM2A, ZNF385A, SRD5A2, TRIO, BARX1, RP9, E2F8, GAD1, EDEM3, LRRC7, ZNF510, MKNK2, EIF2AK4, MRPL53, URI1, TRIB2, CFAP36, NR2F6, FOXO6, SEPTIN11, GLRX3, HOXB9, NRARP, CCDC186, CDK5R1, APOLD1, HPS6, DENND3, NAGPA, PTGER2, SLC61A1, KIAA2012, MIOS, RASL10A, NR4A3, SEC23B, ASAP2, GTPBP4, TOMM40L, TPTEP2-CSNK1E, BOD1L1, GTF2IRD1, TNPO1, SCAF8, SCML1, JMJD1C, RPS6KA4, MNX1, PRKCG, ITGB1, FAM181B, RIN3, MGAT1, UBAP2, DPYSL3, GATA3, TMEM205, ZMIZ1, ARSA, SLC6A5, EPAS1, GSC, ZFAND5, GSN, ADGRD1, ADCY5, UNKL, TADA2A, DUSP11, LHX2, LURAP1L, TP73, CCNF, KLHL14, PRRX2, SOCS3, LGR5, NR6A1, BIN1, GRIK3, ING1, DMXL2, NPR2, SPATA6L, PTGER4, MCOLN2, CDH7, APELA, STK39, BAIAP3, PRTG, BCL3, TRAPPC14, SNN, SYT3, SUPT16H, SPTY2D1, FSTL4, MRPL35, TGFBR2, SLITRK2, PLXNC1, HPCA, DISP1, INPP5D, TTC6, MSL2, OSMR, SHD, CARMIL2, INPPL1, ATP2B1, TMEM132B, DENND2B, NR2F1, MYG1, CNIH3, COL11A2, TIMM13, BLACAT1, EXD3, SYNE1, ZBTB7B, MMP15, KMT5C, ST8SIA5, SMIM15, CELSR1, ADAM11, RPRD1B, TUSC1, ANKRD10, KDM1A

Column: Table_1.XLSX-Table_4-Table_4
Caption: the distance between the mCpH and the annotated gene (TSS distance is provided in **Supplementary Table 1**)  Click here for additional data file
Genes (56): NPR2, KCTD5, RAB40C, POLR1D, DCBLD1, VPS37C, CABLES1, SHD, SLC37A3, SLC71A1, RBFOX3, GSC, EDEM3, CALN1, RIMKLB, MMEL1, GALNT2, SMARCA4, ARSA, NUP188, FNDC10, UBE3C, PLK4, ACSF3, SYNCRIP, FLT4, MAP4K5, PIK3R2, RUFY2, DPF3, USP28, FDX1, CDX2, CACNA2D2, INHBB, HIVEP3, CDK17, PHF21B, EPAS1, SETD3, RIMS3, SHH, UNC5B, RP9, SLC2A4RG, NHLH2, GALNT17, ARHGAP4, ANKRD52, PRICKLE1, ONECUT3, FGF18, KLC2, RAI1, CDH7, LSM4

Column: Table_1.XLSX-Table_6-Table_6
Caption: the distance between the mCpH and the annotated gene (TSS distance is provided in **Supplementary Table 1**)  Click here for additional data file
Genes (283): PPP1CA, TUBB6, NAAA, PRKCG, HOXB1, KCNA5, BAK1, GLP2R, INPP5D, NCOR2, VASP, THSD7B, SRC, ANXA2, SLC22A8, NFE2L2, CACNA2D3, CLOCK, CACNA2D1, SCARB1, IL23R, GALR3, ODC1, GALR1, WNK1, IL13, KMT2A, AK4, CUL4A, IL1A, NDUFV3, GHSR, ATXN1L, YWHAG, CBR1, USP1, TNC, MAP4K5, OPRK1, BCL2, PTBP1, CSNK1D, SPR, PRCP, EPAS1, KCNB1, GABBR1, CTNNB1, FGFRL1, ILF3, MAP3K2, CFL1, KCNQ1, TBX2, RSPO3, PTK2, L3MBTL1, ABL1, PPA2, PSMB4, LYN, CACNA1D, GRIK4, ZNF423, CRMP1, PPARA, SDF4, SRD5A2, CARM1, CHEK1, FZD5, MICU1, TSHZ2, GRIK1, GRM4, STX1B, SETD7, EGFR, PRRT2, TGFBR3, CADM2, SLC5A7, KDM1A, FLT4, RPS6KA1, SLC6A5, CACNA2D4, GRIN3A, TAC1, SLC29A4, CDK5R1, KCNQ5, SMARCA4, KCNA3, CEP68, BRD3, PRKCH, EPHA5, PIK3R1, POLL, ERCC6, ADRA2B, GGH, PTGER2, PIK3CD, GALNT17, GAD1, NCAM1, VDAC1, OGA, DOT1L, HKDC1, PTK6, CHRND, GCLC, PIK3CA, SLIT1, PIK3R2, CDH2, ARSA, GNMT, ADCY5, NT5C1A, BCL2L1, DUSP6, PIM3, KCNQ2, PABPC1, E2F7, UCP2, CHRNB1, PDGFA, PDE4A, PIP5K1C, STK39, NPR2, MMP9, GRIN2A, CYP2E1, DPYSL3, DCBLD1, ATP2A1, GRIN1, RPS6KA2, LGR5, CBFB, CACNA1H, MED12L, CDKN2A, EPHB3, CDK1, MARK4, COL4A2, FGF18, ATP2A2, ROR1, FGF4, CAST, CMTM8, EIF2AK4, HSPB1, DYRK2, LGALS3, FZD8, MCOLN3, CD38, LPL, MTNR1A, GBA1, GALNT18, ERBB4, GM2A, MKNK1, TSC1, SMO, KCNH8, GRIK3, MKNK2, GRIN3B, EGLN2, TBC1D1, SACM1L, CYB5R3, DPYSL2, ALOX15, PPCDC, LRRC15, SLC29A3, STK3, GRP, BMP7, RAD52, SLC47A1, MYO1H, PTGER4, ADAM10, RARA, CDK17, RNPEP, GABRD, CXCL12, KCNA2, CUX2, WEE1, IGF1R, ITGB1, RPS6KA4, DYRK3, TRIM5, SH2B3, TRIB2, ITGB2, BRSK2, HSPA8, PTHLH, PTP4A3, PLEKHH2, NR2F2, AKR1A1, SMPD1, ISG15, CACNA2D2, FGFR4, CREBBP, PTPN11, HTR6, ESR1, TLE3, PRKCA, CELF4, CAMK2B, GRK5, IL15, PAPLN, TP73, SLC12A5, SHH, EPCAM, NPC1, PRKD2, GRID2, CCND3, PGR, CHRNB4, FHL2, TOLLIP, PPP3CC, ST6GAL1, GATA3, PREP, G6PD, BCOR, TAOK3, SIAH1, MAP3K5, COL11A2, CRHBP, ATXN2, PTH1R, KAT5, IKBKB, MAPT, NUCB2, HEXB, GALNT2, AXIN1, GABBR2, VPS37A, PLK4, BCL2L11, SLC1A1, PSMD12, KCNH2, GATA2, CYP19A1, HAS3, KLF4, LTK, KCNC3, MATK, TGFBR2, IGF2BP2, KHSRP

Column: Table_1.XLSX-Table_6-Unnamed_1; Table_1.XLSX-Table_6-Unnamed_3
Caption: the distance between the mCpH and the annotated gene (TSS distance is provided in **Supplementary Table 1**)  Click here for additional data file
Genes (284): TOLLIP, DPYSL2, KHSRP, CAST, LTK, CAMK2B, PIM3, DOT1L, OGA, KCNQ5, TAC1, TRIB2, GM2A, CMTM8, IL23R, IL1A, PTGER4, CREBBP, L3MBTL1, HTR6, KCNA5, NT5C1A, CACNA2D4, CHRND, MAP4K5, IKBKB, GLP2R, KAT5, DUSP6, EPHA5, KCNQ1, GBA1, FGF18, EPAS1, CUL4A, CHRNB4, ANXA2, SLC1A1, TBC1D1, CFL1, MMP9, CACNA2D3, GAD1, CEP68, GRIN1, SLC12A5, ITGB1, SPR, GRIK4, GHSR, ARSA, ADCY5, SLIT1, PTK2, CYP19A1, SLC47A1, HOXB1, KDM1A, FLT4, VASP, OPRK1, NR2F2, ISG15, GRIK3, NFE2L2, PPP3CC, MKNK1, THSD7B, SCARB1, HAS3, MAPT, STX1B, CACNA1D, MED12L, CTNNB1, EGFR, STK39, GALR3, TUBB6, COL4A2, GALNT17, CYP2E1, ATXN2, GALNT18, KCNA2, SDF4, SHH, CACNA2D1, LGR5, SRC, KMT2A, XK, PIK3CA, ST6GAL1, SMO, SLC6A5, WEE1, DYRK3, GABBR1, TGFBR2, ADAM10, GALR1, PLEKHH2, CDKN2A, FZD5, MICU1, TLE3, PIK3CD, BAK1, GRP, CARM1, TBX2, UCP2, PDGFA, CDH2, BRD3, PLK4, ROR1, DPYSL3, NCOR2, TP73, USP1, RPS6KA4, RNPEP, BCOR, NPC1, LRRC15, GRIN3A, ITGB2, INPP5D, CACNA1H, PSMB4, CUX2, PTP4A3, KCNH8, CD38, PGR, PIP5K1C, MCOLN3, SRD5A2, PAPLN, TGFBR3, SMARCA4, LYN, SETD7, GNMT, MAP3K5, EPCAM, BCL2L1, COL11A2, PTGER2, PPP1CA, PTBP1, STK3, CRMP1, SLC29A3, NCAM1, CSNK1D, RPS6KA2, IL13, PTPN11, TSHZ2, PREP, WNK1, YWHAG, PTHLH, ZNF423, FGF4, VPS37A, CHEK1, KCNH2, GALNT2, RARA, CDK5R1, MYO1H, GATA2, CBR1, GATA3, CRHBP, TNC, BCL2L11, PABPC1, IL15, PIK3R2, ODC1, NDUFV3, ESR1, AXIN1, PDE4A, MARK4, CACNA2D2, DCBLD1, FGFR4, TRIM5, GABRD, FHL2, RSPO3, SLC22A8, TAOK3, HSPA8, MKNK2, TSC1, CELF4, SMPD1, G6PD, MAP3K2, GRIK1, ERBB4, ERCC6, HKDC1, NUCB2, PPARA, GRIN3B, BMP7, EIF2AK4, SH2B3, DYRK2, HSPB1, ATP2A2, NPR2, AKR1A1, VDAC1, ILF3, LPL, GABBR2, CDK17, ALOX15, PRKCG, SLC29A4, PTH1R, LGALS3, GRM4, CBFB, CXCL12, NAAA, IGF1R, PIK3R1, PRKCA, EPHB3, SIAH1, GCLC, POLL, BCL2, PRKCH, CDK1, PTK6, GGH, MATK, CHRNB1, SLC5A7, PSMD12, GRID2, BRSK2, KCNB1, CCND3, KLF4, PRCP, PRKD2, FZD8, ATP2A1, KCNC3, EGLN2, KCNQ2, PPCDC, GRIN2A, HEXB, RPS6KA1, KCNA3, ABL1, ATXN1L, CLOCK, PRRT2, FGFRL1, RAD52, MTNR1A, ADRA2B, AK4, PPA2, SACM1L, E2F7, GRK5, IGF2BP2, CYB5R3, CADM2

Column: Table_1.XLSX-Table_7-Unnamed_2
Caption: the distance between the mCpH and the annotated gene (TSS distance is provided in **Supplementary Table 1**)  Click here for additional data file
Genes (19): ADRA2B, APBB2, TACC2, OPRK1, BCL11A, KCNH2, E2F7, CFAP77, SPRY2, CNIH3, SORCS1, SRC, GRIN1, TRIB2, RERE, DNM1, CDNF, GAD1, GRK5
